Paper: PMC5593688
Source: Rummagene, which extracts columns of genes from supplementary tables. Genes are given as human symbols even where the study used another organism, and not in the table's order.

Column: oncotarget-08-57845.nxml--Mutation
Genes (7): BRAF, BRCA1, BRCA2, CDKN2A, ESR1, KRAS, PIK3CA
